Source: Rummagene, which extracts columns of genes from supplementary tables. Genes are given as human symbols even where the study used another organism, and not in the table's order.

Genes (208): KRT18, CCT7, PTBP1, METTL14, HNRNPA3, HNRNPM, GNL3, TRIM28, KRT6A, HSPA9, DSG1, KRT1, EWSR1, CAD, HSPH1, EIF4B, H2BC12, AMBRA1, RYR1, PRMT1, U2AF2, LMNA, RBBP7, HNRNPU, MCM3, GTF3C4, PSMD13, POLD1, DSP, TUBB2A, PCBP2, DDX39A, ZC3H13, SFPQ, H3-5, COL14A1, HSP90AB1, ELOB, PSMC4, CDK9, IMPDH2, METTL3, HNRNPF, RPS26, UCKL1, DDB1, DDX5, PCBP1, ELOC, DNAJA1, CCT6A, BRMS1, PRPF31, TUBB4A, CCT5, BAG1, VIRMA, AFG2B, BAG2, GTF3C5, LSM4, TBL1XR1, CSTA, HUWE1, LTF, KHDRBS3, HNRNPH1, KRT72, STIP1, FASN, HDAC2, ACAT1, C18orf63, TUBAL3, KRT84, C4A, SNRPB, FLG2, CBLL1, CUL2, XRCC6, MSH2, PRMT5, DYNLL1, TMEM200B, VPS4A, ACTB, PSMC1, RPL24, FUS, RPS14, WRNIP1, HSPBP1, VIM, TUFM, NDUFAB1, DNAJA2, GTF2I, RPL23, SRSF2, CCT3, CCT8, CD302, DDX3Y, PRDX2, RPL13, HSPA4L, XRN2, HSPA1A, KPLCE, MSH6, RAPGEF4, SNRNP70, RPL38, TUBA1C, DNAJB4, TSEN34, HNRNPCL1, DMBT1, HSP90AA1, ARID5B, DDX3X, ALB, AFMID, WDR77, NFIB, RBM15, THRAP3, TUBA4A, ILF2, CDKN2A, KRT9, CCT4, ARFIP2, VCP, HDAC1, TBR1, NPM1, BTN1A1, SYNCRIP, KHSRP, ZRANB2, EEF2, PFKP, PSMC3, ACTC1, DNAJC7, MATR3, H4C16, KCNH1, C1QBP, ANXA2, WTAP, TBC1D10C, DSC1, TUBB4B, HNRNPK, KRT16, SF3B2, EEF1A1, PSMC5, MLF2, HRNR, SNRNP200, KRT5, KRT10, CASP14, SNRPD3, KRT14, TCP1, TMPO, TXN, PUF60, DNAJB6, KRT2, HSPA8, AKAP8L, RUVBL1, STUB1, PHGDH, TUBB, BAG3, HTATSF1, UBR5, PRAME, HSPD1, BAG5, DNAJB1, HSPA5, ANXA1, NUDT21, PRSS3, ATP5F1A, TARDBP, LYZ, HNRNPD, RUVBL2, CCT2, DDB2, HSPA4, NONO, BAG6, GAPDH, CCAR2, HNRNPR, PRKDC, PSMC6, DCD
Column: 41421_2018_19_MOESM1_ESM.xlsx-METTL3_2rep_merge-Symbol
Caption: WTAP co-IP products, respectively, revealing an overlap of 53 proteins (Fig. 1a and Table **S1**)  Table S1

Genes (325): ERICH3, BTN1A1, VIM, PRSS3, COX5A, TUBB4B, SRSF2, VIRMA, KHDRBS3, DDX17, RPS7, SRSF6, KPLCE, SDHA, HNRNPF, RPL35, RPL19, HSPD1, CBLL1, SERPINH1, EIF4A1, KRT8, SERPINB12, KRT7, METTL3, BANF1, NOP2, HUWE1, TXN, BLMH, CCT3, HSPA8, MACROH2A1, LDHA, LIMA1, VAPA, RPSA, NOP56, RPN1, RBBP7, KRT4, DDX5, C1QBP, ELOC, EIF2S2, ARG1, SPTAN1, HNRNPA2B1, SET, RPL13, NPM1, CCT2, EEF1G, SPTBN1, RPS13, RPL23, RACK1, PUF60, BAG2, SF3B2, GOT2, CPS1, SHMT2, JUP, TMPO, KTN1, ILF3, HNRNPC, RPL17, ANXA5, TRIM4, RPS15A, LRRC59, HNRNPH1, PRAME, SRSF10, RTN4, HSP90B1, SF3B4, BRIX1, NONO, NUCLEOLIN, VDAC1, U2AF2, RPS8, MYBBP1A, RPL14, TPM4, MYL6, CS, RPL27, RPL9, DEK, RPL35A, RPL36, RBM14, KRT10, NACA, EEF1D, HNRNPD, H1-2, THRAP3, CCT7, HSPA1A, ANXA2, LMNA, RPL4, SRSF3, BRMS1, LMNB1, KRT77, DCD, RPL31, ELOB, PPIA, RALY, H3C15, APEX1, CTSD, RPS26, ATP5F1A, RPS9, RPL11, TRIM28, U2SURP, SNRPB2, ZC3H13, RPS5, CCT6A, KRT9, RPL7, CCT8, ANXA6, YBX1, HNRNPU, DNAJA2, PARP1, CDKN2A, PRKDC, H2AC12, RPLP0, HNRNPA3, EIF4B, KRT14, LTF, ATAD3C, DDX3Y, CPSF6, ALDOA, SF3B3, PRDX1, SRSF1, DSP, VCP, ACTC1, PLEC, WRNIP1, EMD, TUFM, STT3A, ACTB, HSP90AB1, CBX3, C4A, RPS16, EIF5A, DNAJA1, RPL12, SRSF7, RPS3A, RPL3, PRPF8, SNRNP70, SLC3A2, RPS18, TUBA1C, KPRP, EEF2, PDIA6, SNRPE, MSN, EWSR1, RPL22, TUBB, KRT2, RPS3, CALR, PPIB, SUB1, CCT5, SRSF9, KRT72, SLC25A6, MATR3, METTL14, KRT1, CANX, SFPQ, RPN2, C18orf63, IQGAP1, TOP2A, H2BC12, SNRNP200, SNRPD3, CASP14, CUL2, ATP2A1, HNRNPM, PRDX3, PRMT1, HRNR, RSL1D1, FN1, RPL10, TXNDC5, RPL7A, KRT6B, KRT16, H4C1, RBMX, EBNA1BP2, RPL15, RPLP2, RPL8, ILF2, SNRPB, FLNA, DDX1, VDAC2, CCT4, SF3A3, BCAP31, P4HB, HSPE1, RPS2, ACTR3, TARDBP, LSM4, NUP210, LDHB, WTAP, NOLC1, H2AZ1, LRPPRC, RPL18, COL14A1, MYH9, DHX9, DDX46, GANAB, HNRNPDL, CALD1, MCM3, SSR1, HSPA5, HPS6, GAPDH, KRT18, RPS14, HNRNPAB, DDX21, PTBP1, ALB, RPS27, KRT80, SYNCRIP, HNRNPK, RPS25, RPS6, YWHAQ, CAT, PHB2, ENO1, KRT5, DSG1, CFL1, RPS4X, EEF1A1, SLC25A3, RPS11, ALPI, DSC1, EEF1A2, PDCD10, PMPCA, PCBP2, FSCN1, TPM3, TRAP1, PHB1, SERBP1, PCBP1, ARB2A, XRCC5, SNRPD2, XRCC6, PSIP1, HSPA9, SNRPD1, FLG2, ETFB, FBXO38, PRDX2, RPL18A, RPL6, SEC22B, SLC25A5, NOP58, DDX39B, CLTCL1, KRT78, CLU, HSP90AA1, DDOST, HNRNPR, AHNAK, HNRNPA1, TCP1, RPL24, PDIA3, FLG, ATP5F1B, FUS, PLG
Column: 41421_2018_19_MOESM1_ESM.xlsx-METTL14_2rep_merge-Symbol
Caption: WTAP co-IP products, respectively, revealing an overlap of 53 proteins (Fig. 1a and Table **S1**)  Table S1

Genes (2032): VWDE, ZFYVE26, CSPG4, LONRF3, XPO4, GPRIN1, LPP, FAM135A, FAM169A, H2AC20, KAT6B, SPATA13, PRKCE, CNTRL, POLR3A, PCLO, ZNF318, PHRF1, INO80, SFPQ, GCN1, DST, KCNK7, SMG1, FGD4, TRAM2, ADGRG6, ONECUT2, ZNF805, KDM4A, SETBP1, TUT7, DOCK1, KLF12, MEX3B, RSBN1L, H2AC18, RDX, H4C2, CDYL2, HASPIN, HIVEP2, HTT, NR4A3, CAMK1D, NTN1, CDYL, SPEN, ICOSLG, TENT4B, ZNF319, IGF2R, TBC1D1, WASHC2C, PRR12, SLC12A2, PBRM1, MTCL2, GCC1, GNA12, PDZD2, GOLIM4, KIF13A, NFIL3, ABLIM1, ZNF254, PLEKHM1, DYNC1H1, ACVR1, ZNF407, C3, SHROOM2, ANK1, H3C4, LRRC8A, NSD2, AAK1, CDC50A, PTK2B, BRD1, MAN2A1, L1CAM, PTPN3, DDX23, PRPF6, HECTD4, ZKSCAN2, BRAF, AQR, KIF21A, CDC14A, ZNF12, ZNF628, ACTR8, KIRREL1, PIK3C2B, KNTC1, TGFBR1, PGBD5, IL16, FRMD6, ANKRD33B, H2AC17, AP3D1, USP31, RAB11FIP4, PDS5B, TJP2, BTN2A1, ZNF35, PPFIBP1, MAP3K3, FARP2, KDM5C, MAMDC2, CLCN5, BHLHE40, VPS18, SF3A1, ZMYM2, DENND5A, TRAPPC9, HEATR5A, ELFN2, SRFBP1, FBXL14, PPARA, ITPR1, RNF111, PARP4, BCL2, SYNE2, MCM3, TIGD5, PCNX1, TCAF1, HEATR1, SLITRK5, NTN3, SLC16A13, SLC25A24, EPPK1, MMS22L, DOCK10, ZNF79, SP110, TOP2A, TULP4, PPARGC1B, HIP1, CDH2, SPAG5, WNK1, MYH9, ZNF148, PIBF1, NUAK2, TTC21B, CCDC134, VWA8, CREBZF, UBR5, SEC24D, ZC3H6, CTDP1, ZBTB37, F2RL3, DTX4, NR3C1, RAPGEF5, H4C16, CABIN1, CBX6, PIP5K1B, CEP76, PRKDC, MTR, ACTN4, STOX2, SEPTIN11, PRICKLE1, KCNG3, BAHCC1, CHD7, ARHGAP39, HSP90AA1, CDON, DHX8, ASH1L, HSPA2, KIF20A, BTBD9, BMF, AHRR, FAM193A, SRGAP2, KIF26A, FOXK1, TEP1, TGFBR3, H2BC14, CAMSAP2, ADAM9, CUL1, ATP7A, PPP1R9A, TGFBRAP1, SEC16A, ATP8B1, CIC, ZSCAN25, ZBTB42, CAND1, MCM10, ZNF773, SRCAP, CEP350, ZNF451, ETV6, HECW1, ANKRD50, USP22, MINAR1, BMP2K, EP400, FAM120A, NPC1, HEG1, RAB43, DSEL, TNRC18, SETD1B, SF3B3, TTLL5, TBL1X, MID1, LRRC37A2, PER2, PHKA1, DOCK7, TCP11L1, GRIK2, XRCC5, EPG5, MYO1C, STIP1, MTMR12, LDLR, PANK3, KIF26B, NUP98, MAML3, RICTOR, MON2, GNPTAB, DOT1L, MAMLD1, TSHZ2, JAK1, DOP1A, HSPG2, NRCAM, EPS15L1, SPG11, STARD9, MLLT3, ZNF772, SNX25, STARD13, PPP1R12B, ZNF184, ITGA5, ARHGAP21, CFAP97, PRLR, FOXP1, JCAD, USP13, ROR1, AHDC1, RABGAP1L, SIK3, REL, AXL, PARD3B, OCRL, ZNF221, SH3RF1, SLC23A2, PPP1R10, C1orf226, CENPI, H2AC13, KIAA1958, BLTP3A, INTS1, TMTC3, NCOA3, FBXL18, ANKS1B, SUPT6H, SH3PXD2B, TNPO1, NCOR1, ZNF14, RAPGEF6, CDC42BPB, BRPF1, ARHGAP29, ZMIZ1, TRPS1, ARHGEF7, TNS3, HPS3, ZBTB10, INSR, PPL, ADGRA3, PRDM1, ZNF609, PIK3C2A, ATXN1, ABCF2, GPR37, SVEP1, ATXN2, LARP1, SVIL, SRPK2, JMJD1C, ZFR, SPATA2, TCOF1, CPLANE1, NXPE3, CHST3, GNAZ, KIAA0232, PDCD11, DUSP16, TSPAN11, JADE1, H2AC14, MYOF, NR1D2, ZNF273, SPTBN2, SNX29, ASXL1, RANBP2, ZNF436, CLTCL1, LPIN2, MPHOSPH9, PCNX4, DNMT1, GRAMD1B, HERC2, UFSP1, CSKMT, TNFAIP3, ELAC2, MITF, RBM27, ADNP2, FEM1B, ZBTB38, CDK5RAP2, COPA, ICE1, VPS13C, GBF1, FHIP1A, ZNF714, PLEC, INTU, RPA1, BPTF, MGA, MYO10, NELL2, TMF1, NCAPD2, ABCC4, ARHGAP35, WDR19, CCSER1, IFIT5, PCDHGB2, AKAP12, H4C12, APC, RASGEF1B, SLFN12, ECE1, KIF21B, BAZ2A, PDE3A, FGD6, MROH1, KIF1C, EXOC6B, SUZ12, MYO9B, ATP8B2, CHAMP1, TUBGCP2, NOMO2, PPRC1, WDHD1, EPHB2, MAPK1, SYNPO, RBM26, LIFR, FICD, AMOTL2, MAP3K9, B3GALT6, BICC1, MDN1, DIAPH2, CAPRIN1, MADD, PODXL, DAG1, ARID5B, STRIP1, ZFC3H1, RFC1, MTCL1, ZNF200, NIN, AKAP13, ZFYVE9, NUP153, DDX24, LMBRD2, GALK2, RALGAPA2, NEDD4, FBXW7, C4A, H2AC25, FOSL2, ANKIB1, DNMBP, LRP8, WDR81, PRPF3, DDI2, LETM1, MGAT5, PDE9A, PTPRA, SIK2, TMCC3, NCOA2, ACTN1, ZEB2, SCFD2, ST3GAL2, JPH1, FAM53A, ARHGAP11B, CMYA5, TTLL12, ACO2, ZMYND8, ACLY, FAT1, GPHN, AGL, FAF1, BBS9, LSG1, EXOSC10, BICD1, CLIP1, GTF3C4, PCNX2, WASHC4, RO60, NFIC, PCSK5, ZMYND11, UTP25, CDC42EP2, ZNF398, CHST15, H1-4, MUC16, STK3, MET, PUM1, DNM2, RNF216, EXOC1, MCF2L, TXNRD3, UGGT1, IGF1R, SECISBP2L, CEP72, OLFML2B, LARS2, NYAP2, ZBTB40, EP300, MIB1, PRRC2B, H2AC8, ZNF623, URB2, HOOK1, H2AC12, NCKAP1, DENND1B, MAP1B, TOP1, MCPH1, FOCAD, GREB1, TICRR, RASAL2, CKAP5, KDM2A, ZNF800, ZDBF2, ITCH, FZD7, FLRT1, CCDC171, PYGB, ITGA1, MRTFA, ZC3H14, TTC27, SSH2, MYO6, BCAR3, SEMA3C, CEP104, CSNK1G1, HECTD1, CTTNBP2, VAV2, UTP20, EHMT1, FBXO38, IPO11, HEATR5B, ARHGAP23, SRGAP1, SIMC1, TDRD9, TAOK3, CRYBG3, NUDCD3, ILF3, SRGAP3, ITGB8, MKLN1, DCAF1, EIF3B, DISP2, CDK5R1, ARHGEF26, ZNF845, RBM19, SV2B, CSNK2A2, KANK1, SYDE2, RUFY1, NRBP1, DHX37, IGF2BP2, CCDC15, ATAD2, MPDZ, PLK4, CD2AP, STXBP4, FAM110B, PARD3, FNBP1, ZNF724, TRIM33, CELSR1, ATAD2B, MTHFR, IFFO2, ENOX2, MTF1, DDR2, GFOD1, NUP188, CDK12, DHTKD1, DENND4C, TCF20, CREBBP, CPAP, HERC5, SPICE1, ZNF629, RTTN, CARMIL1, VARS1, TNKS, STON2, FAM13A, ZNF484, TRIB1, RBM15B, ZNF507, MBTPS1, PRPF40A, NOS1AP, TATDN2, H4C8, USP24, EPB41L3, TRAPPC10, BCR, SBNO1, TTC28, CALD1, MAP1A, ERCC6L2, PRRC2A, PHF14, WASF3, NOTCH2, MACF1, USP38, EPB41L1, ANKRD36C, KIF1B, PHC3, CASK, FOXO1, BICD2, E2F7, WDFY3, USP36, CRNKL1, SMARCC1, H3C7, ZNF17, PDE3B, AR, CDK6, CLMN, RABGAP1, TXLNG, ARFGEF2, RSBN1, UTRN, SND1, STAG1, PALM2AKAP2, RPN2, HERC3, NCAPH, SH3BP4, MIEF1, H3C10, MCM3AP, ZNF460, BLTP1, ANOS1, PLCB3, CUX1, HIPK3, WDR88, WASF2, CBX4, THOC2, ZC3H12C, HIC2, NUP210, ZFX, TTPAL, ZNF490, ARHGAP26, VPS8, CPEB4, LRRC8B, SHISAL1, LAMB1, RNF213, LMLN, PKD1, ZCCHC24, KIAA1217, XPR1, MOCOS, ORAI2, KIF5B, OTUD7A, CPD, TP53BP2, UBE2O, ZNF473, CHD4, ARID4B, EFTUD2, PPP6R3, PHTF2, FANCB, LMTK2, LYST, HYOU1, FAM186B, SLC5A3, CCDC6, PTPN14, TIAM1, PGM2, NBR1, NCOR2, PPP2R2C, NFATC3, OGDH, DIAPH3, ZNF669, KDM4C, DIXDC1, RNF40, CEP295, GPATCH8, ARHGEF17, CEP112, SATB1, H2AC19, H2BC26, ZNF462, BRD3, ZNF704, FBXO31, PRDM11, FLNA, DPF3, ZNF697, INVS, DISP1, PPM1H, AFF3, SH3D19, BEND3, LNPEP, NFATC2, SNX33, DEPDC5, PDZD8, SPTBN1, SBF2, UBR2, LRBA, NMT1, NAV1, TBC1D30, CEP162, MFSD6, HMMR, PDGFRB, MACROD2, PCDH1, TJP1, EFR3A, BSN, ZNF831, SNAI3, KLHL24, ARHGAP30, SACK1G, DIAPH1, ANO6, CCDC88A, ARHGAP42, CTNNB1, VLDLR, TLN2, ASAP1, JHY, KIF14, TRMT44, TASOR2, EML1, TACC2, TRAPPC11, STXBP1, NEDD9, EPRS1, PARP1, CHSY3, KLF13, VPS13B, NIBAN1, DAB2IP, RAPGEF2, TSHZ1, RC3H2, TLE1, PXDN, ZNF615, SZT2, ZNF827, SCAF11, ZNF264, RBBP5, CRIM1, ATP1A1, WEE1, CCDC80, UBE4A, CLASP2, LCOR, SLC26A1, AKAP9, BOD1L1, PLEKHA7, TUBGCP5, FAM168A, ZNRF3, ATM, DOCK4, PCDHGA10, ATP10D, LRP1, TMEM63B, ITSN2, PLXDC2, ZFAT, PEG10, RIC1, SPPL2A, TRERF1, ZKSCAN1, NUP133, CAST, SULF2, TAF4B, FAT4, SLC4A7, LEMD3, LIG3, MCM6, USP9X, GEMIN4, MBP, PKP4, SEC24A, KLHL18, UBR1, ZNF217, ZCCHC14, PTPRG, SRRM2, IRF2BP2, PPARGC1A, ZMYM4, KIF15, NFXL1, KIAA1671, CDHR5, TOGARAM1, TTC3, AMOTL1, MTDH, ZNF142, TMTC1, SLX4, SMIM10L2B, HIPK2, KMT2C, HELZ2, KDM3A, FMNL2, ZNF81, GNS, UBTF, SIK1, HDLBP, LRRC37A, ANO4, KLHL27, USP32, USF3, PCSK6, ABHD15, ARHGAP20, MTMR3, NUAK1, CEMIP2, SH3PXD2A, NCR3LG1, AKAP11, KIAA0586, JMY, ZNF687, ERN1, ITPKB, SMCR8, LIMA1, XRN1, DNAJC21, REPS2, MARVELD2, HSPA1B, SRRM1, ABCF1, JARID2, ATP8A1, MAN1A2, SPTB, PRUNE2, PLEKHM3, ATP9A, LIMCH1, KIF4A, INPP4A, IPO4, AMBRA1, ATP2A2, ARID2, MYO9A, PDE4D, TEX2, WDR7, MARF1, RAPGEF1, HSPA5, SIPA1L2, ZXDA, TASP1, PHACTR2, TLE4, CSMD1, VCL, SPTAN1, CYFIP2, COPG2, KDM3B, STK10, ZNF611, TOR1AIP1, NUP160, ATP13A3, GAB2, ZNF891, MCM4, CTCF, PLK2, TANC2, SORT1, OSBPL10, KAT7, NBEA, RLF, SIPA1L3, GAPVD1, MICAL3, SPTLC2, LAMC1, SMARCA4, ITGA2, DICER1, SUGP2, MAGI3, ZNF646, ANO2, SWAP70, KMT2B, PSPC1, CLASP1, COL4A1, TET3, CELSR2, KSR1, UPF1, MAP4K4, CLEC16A, SF3B1, N4BP2, PHKB, NUMA1, RBM20, PRMT2IP, ZRANB1, CPEB2, SEL1L, OSBPL8, MIPOL1, SUSD1, KIAA0825, MICALL1, TMCC1, TNRC6C, MED13L, SNRK, PCDH7, ZNF808, SNX19, RPRD2, DSE, TADA2B, DIP2B, IQGAP1, MATN2, AGO1, FHDC1, ITGA6, RIGI, PALLD, AGO2, DNAJC6, SF3B2, PKP2, RNF150, ESYT1, SPART, POU2F1, KIF16B, RAD54L2, YEATS2, TRIM2, STON1, OPHN1, VANGL1, PHF3, GTF2I, OPA1, ADAT1, GON4L, CLPTM1, ZNF57, VPS50, SLC7A1, NBEAL1, KLHL13, COG8, TNC, ANKHD1, MTMR4, CHERP, BCL9, DNAJC30, NOP14, EFL1, MYLK, ZNF526, TPX2, NOTCH1, CGNL1, SGMS2, KIF3B, CPT1A, ADAM22, KIF3C, H2BC18, KIAA0319L, NEU3, CLPB, TRMT10A, PPP1R2B, ZNF430, RERE, RPTOR, NEDD4L, TMTC2, DENND4A, PEAK1, PHACTR4, CDC73, SETD2, ARHGEF10, LNX2, SPRY1, HERC1, PDPK1, ROBO1, TMEM131L, POLA1, ZXDC, CNTNAP3, STXBP5, YLPM1, DCTN1, NLRC5, STARD8, APC2, PTCH2, PLXNA2, TIMELESS, HSPA6, ADAMTS1, DIS3L2, PPP1R13B, COL4A2, UTP14C, CTNNA1, EML6, CHD3, GLI2, ANKHD1-EIF4EBP3, ANKLE2, EIF3A, KPNA5, HRH1, NCAPD3, WWC2, TECPR2, CSF1R, ECPAS, PRAG1, EEA1, YTHDF3, FN1, ERBB2, USP4, PI4KA, EIF2AK4, BRD10, VASN, EXT2, ZSCAN20, CEP55, WWC3, LATS2, SNRNP200, FZD5, LAMA3, GARNL3, PIEZO1, ANKRD17, MICAL2, APP, CIT, PTPRU, PHF20, PALB2, ZCCHC2, ENTPD7, AKT3, CPS1, MSH3, ZNF324, HDAC4, GOLGB1, POLR1A, AKNA, DOCK5, LRRC8E, ADAMTS5, AFAP1, ARHGAP10, PRP4K, LRP5, TANC1, CLIP2, LMO7, SPECC1L, NUP214, ANKRD36, NSD1, MYO1E, KMT2D, ASCC3, MAP3K5, AFDN, IL17RD, ZFHX3, CDC42BPA, MPRIP, AP2A1, SMARCA1, AP2B1, SH2D4A, UBR4, NBAS, BTBD8, ZNF865, CHD1, ARHGEF11, BRWD3, GTF3C3, NEMP2, SMCHD1, AKAP6, DSP, MEGF8, ARFGEF3, ZNF304, TTLL7, PTPRF, POTEE, CASZ1, TBC1D9B, VIPR2, PKN2, TUG1, POLE, KNL1, ARHGAP32, ZNF571, GALNT10, MAML2, KCNK5, AARS1, CLCN4, CLSTN1, TRAK2, ZNF28, RBBP6, PIK3CA, CASKIN2, ZNF592, SPAG9, CORO2A, SASH1, TRRAP, CBL, TPR, NFKB1, BMPR2, RSF1, FBN2, ATRX, URB1, AFAP1L1, RIBC2, ENOX1, DYRK1A, ZNF106, SPECC1, CCSER2, NR3C2, GAN, NRG2, TEF, TPST1, GFPT1, PCDHB13, ZNF416, EVC, DDB1, KIF13B, NDE1, FIGN, NCKAP5, KHSRP, PAPPA, CHPF2, ATP11C, TRIM23, NOM1, ANKRD44, LRP12, PLCL2, WFS1, RMND5A, ZNF618, MYO18A, ETV3, CEP192, TTC12, HELZ, PHIP, PTCH1, DSTYK, GOLGA3, RTL6, SIPA1L1, HSPA1A, ANKRD26, SEC23B, SDC2, ROCK2, H2BC12, TLN1, SOBP, CCDC7, RRP1B, H2BC13, TP53BP1, AMER1, ANKS1A, BCOR, KIF2C, SOX9, CEP128, TLE3, TENM3, RGL1, HIF1A, MED14, IRS2, RALGAPB, PGAP1, LRFN3, PITRM1, TNS1, SORBS1, BMS1, CLTC, SACK1H, H2AC4, SYNRG, PREX1, MAP4, ATP2B1, CYLD, FOXO3B, IQGAP2, IFT57, SMARCA2, PHLPP1, MIDEAS, GPR158, NRDE2, SYNE1, ZNF417, AGAP1, ITPRID2, ATG2B, TAF3, SNPH, PLXND1, TTLL4, REV3L, NEO1, MIGA1, CDK14, KLHL36, KDM6A, KLHL21, THBS1, UBASH3B, TRIM37, H2BC17, DHX38, CASP8AP2, SMURF2, TNIK, CHD6, GLI3, ZNF516, MCC, SKI, AARS2, MAP7D3, PTPRS, DROSHA, FNDC3B, SERINC5, GDAP2, SYNM, HPS6, FANCM, KANTR, CNST, H1-2, UBR3, KLHL15, ENAH, CDCA2, WDR44, LYN, NRP1, KMT2E, BTBD7, ARHGAP28, AGRN, LRP6, CACNA1D, SFMBT2, H3C1, EGFR, RIN2, ANAPC1, EXPH5, TTI1, ACVR2B, FOXP2, CTDSPL2, PRPF8, ELOA, POP1, COL5A1, KDM4B, CCDC87, FNIP2, H2BC5, H6PD, TACC3, CAPN2, ARHGEF40, PASD1, SLK, PLCG2, SDK1, XYLT1, DMWD, SMARCAL1, TRAK1, UBE4B, SMARCC2, ITPR2, TAF1, ZNF792, GTF3C1, EIF3C, PRRT3, SCRIB, RUNX1, BLTP2, TRIM4, DDX10, FBXO21, DZIP1L, H2AC6, BIRC6, HELB, NHS, H2AC7, ACBD3, RBM47, PPIP5K2, USP37, CD44, CCDC85C, ZBTB21, PLEKHA5, SACS, VPS53, PRRC2C, RGS12, POFUT3, ATG2A, NAA35, AHNAK, DAAM1, CCDC57, PCDHB12, ZNF70, BNC2, MORC2, TRIP11, MFHAS1, CSDE1, PPFIA1, ANKRD36B, TBC1D9, ZNF638, FKBP15, VPS13D, KAT6A, HK1, ZNF543, NHSL1, PTGER4, H3C13, CACHD1, MAP3K1, OSBP, ETNK1, CSF1, COL12A1, SHANK3, UBN1, AJM1, H2BC21, MAP3K21, DOCK11, TARS3, ZBED4, JAKMIP3, POMK, MED1, GALNT2, ZNF567, MAST2, PTPRJ, RIPK4, ADAR, MIER3, ZNFX1, THSD4, HLCS, FOXK2, MN1, ADAMTS15, CREBRF, PCDHGB7, ITPR3, SHPRH, ZNF469, MKX, DMXL2, CNNM4, CHST11, MTHFD1, PLXNA1, NCOA1, IARS1, ZHX3, ATP6V0A4, RHOBTB2, ZBTB20, BCL9L, DYNC1I2, TGS1, SART3, H3C2, RAB11FIP5, KATNIP, UNC13B, SH3KBP1, DMXL1, COBL, ZC3HAV1, SCAPER, STAT3, ZNF675, ZZEF1, MXRA5, SFT2D2, OTUD7B, PRDM10, RAI1, FTSJ3, TNRC6B, TXNDC5, NTSR1, DNM3, ALG11, PFAS, RASSF2, TANGO6, ORC1, COL15A1, ABTB2, ARFGEF1, ANKRD11, CACNA1H, ZC3H7B, ITGB4, VPS35L, MBD5, HCFC1, TRIP12, LRIG3, HK2, PIK3R1, GARRE1, DDHD1, H2BC15, ZNF8, CCNB1, KPNA6, TOP2B, UPF2, POLR2A, PLD1, EPAS1, DHX9, KLHL28, ZNF555, POTEF, RIF1, RIOX1, G3BP1, ZNF236, C19orf44, RAB11FIP1, NR4A2, MYC, IRF2BPL, ZNF786, CHD9, USP54, DOP1B, AHI1, ZNF573, NBPF8, PCM1, MAGI1, PSMD2, UBC, CNOT6L, TAS1R3, PIKFYVE, NKD1, STRN, NECTIN3, TMED7-TICAM2, IGSF3, ARHGEF12, ATP2B4, RFX7, OBSCN, CYFIP1, H4C1, ITGAV, GAB1, GLG1, H4C3, FSCN2, FBXL17, ZNF574, FAXDC2, PATJ, CELSR3, DNAJC13, KIAA1549, SETD1A, ZNF721, RBM15, ANLN, HIVEP3, BDP1, ABCC1, ABR, PHF2, CCDC93, TTF2, ERCC4, MYH10, BBX, MAP3K4, HCFC2, NAT10, DIDO1, MAML1, BAHD1, TLR3, FRY, FAM171A1, NIPBL, WWP2, PANX1, LATS1, ZNF100, ZW10, NAV2, DENND5B, BICRAL, USP47, ADCY9, UBE3A, ARHGEF28, GIGYF2, ZNF324B, TSC22D2, H2AC11, MAN1A1, H4C5, ADAMTS3, JUN, KIFAP3, CCNT1, SYNJ2, LRCH3, NEXN, KIF2A, MRTFB, CTTNBP2NL, PRKD3, GPR135, ACACB, FLII, ANKRD18B, EXTL3, ALPK2, KDM6B, PCDHB14, TBC1D16, SHROOM3, WASHC2A, RNF10, SAP130, LTN1, ZBTB41, KLC1, TMEM102, TET2, UBAP2L, COG1, HMBOX1, MORC3, GPAM, ARHGEF2, ST3GAL1, ADARB2, SALL1, PTGFRN, NUTM2G, ALMS1, CAMSAP1, APBB2, MYCBP2, ADAM20, ZNF215, SPATS2L, RALGAPA1, TVP23C-CDRT4, H2BC11, FAM78A, NF2, MKI67, ZNF678, ARID1B, SREBF2, KMT2A, PCYT1A, KDM5B, SEC14L1, CCDC142, ZHX2, AHNAK2, PDK3, RPS6KA5, GNAO1, ZNF532, KDM2B, ZC3H13, ZNF431, CEP97, PYGL, TAOK1, EIF4G1, ERCC6, ATP9B, ZNF765, KPNB1, SSH1, CAD, TCP11L2, CHD8, HOMER1, USP8, ARRB1, ZBTB46, ZFP41, TMEM245, TFRC, GEMIN5, RBL1, ABL1, FOXN3, ROCK1, HS6ST1, ZNF275, SLC24A1, KALRN, PLEKHG2, SORBS2, ARAP2, ATP7B, USP6NL, NF1, MYPN, UBN2, MYO1B, RIMS4, CNNM2, CCDC88C, AFG2A, C1QTNF8, BAZ1B, IPO7, PSME4, ELF1, SDAD1, EML4, OLFML2A, RPS6KA2, ZNF292, ZGRF1, FYCO1, NOTCH3, ADRB2, AP5B1, TOPBP1, PRTG, ESPL1, AP1B1, ZNF445, APOBEC3F, QSER1, WNK2, IPO8, VPS39, IFI16, TBC1D14, ZNF777, ARHGAP31, ZNF317, SLC2A13, PLXNB2, PAWR, RFX3, SAMD4B, ZBED6, SMARCA5, PPP3CA, FLNB, ZBTB7B, ATR, PSD3, KANSL1, PHLDB2, HSP90B1, BACH1, CEP170, JAG1, SLC45A4, ABL2, SEC24B, CD109, CDKL5, GPR157, METTL16, LRRC8C, RNASEL, MCM2, MBTPS2, MYORG, RREB1, NFAT5, THADA, PTPRM, RRP12, FGFR1, OAS3, IRS1, LRRC37B, ZNF862, SETX, TBC1D4, PLCB1, ZNF699, FBXL4, AMZ1, AHR, WBP1L, KIAA0513, KBTBD7, HIVEP1, INO80D, ELAPOR2, TACC1, SEL1L3, ASXL2, ANO7, FEM1A, WDR47, MTOR, KDM7A, LRP4, H2AC15, EIF2AK3, CACNA2D1, CRACD, HNRNPUL1, MED12, TPPP, SNTB1, SIN3A, CDK13, ZNF778, KCNV2, LRPPRC, SLC60A2, PRR14L, USP34, SP4, IPO5, SNX30, PIK3R4, ADGRL1, HUWE1, PCNT, NDST1, ITPRIP, PCNX3, ARHGEF18, GOLGA4, PHLPP2, GPHRB, ERC1, RAPH1, MYO5A, LTBP1, CPEB3, DPYD, KIF20B, MECOM, ANKRD12, SON, DNAJB1, NOMO1, AFF4, AFF1, ATRN, CEP152, NHLRC2, ADCY3, USP11, AGO3, PRC1, NEK4, TMEM140, PLEKHG3, PTPN11, PPP1R12A, LDLRAD4, MYO1D, ITSN1, VPS41, MTUS2, CENPF, EMC1, ASAP2, ATP11A, NSD3, VPS13A, H2BC9, ABHD2, ULK4, CHD5, KIF18A, FNDC5, NUP205, C2CD3, KDM5A, CDC5L, DOCK9, PTPN13, HIPK1, DGKH, FOXO3, EMSY, TGFBR2, NUP155, ERCC6L, BRD4, ARID1A, KIDINS220, FAM117B, CEP85L, IGFALS, WWC1, FAM53B, USP42, HSPA8, SMC1A, NRIP1, ZNF91, ATF7IP, CNOT1, TRIM56, BCORL1, UBE3C, H2AC21, POLQ, DAGLA, BCAS3, AHCTF1, NCOA6, KANK4, TTBK2, NCKAP5L, LONP2, MED13, CEP68, NMT2, CHSY1, MARK2, JADE2, BRPF3, SPON2, CGAS, ACACA, ELP1, PLCE1, BRCA2, EIF4G3, ZNF329, TRAF3, ARSB, SATB2, EXOC4, VIRMA, PARP14, VCPIP1, NCBP1, AMIGO1, PRKCA, INCENP, DHX32, ZC3H4, TRIO, SLC44A1, UBXN7, CENPE, KIF24, ARMH4, FASN, SUPT16H, URI1, ZNF521, CYTH3, DYNC2H1, MYB, NBPF3, GABRQ, FRYL, FBN1, PDS5A, GREB1L, LUZP1, REST, ZSWIM5, KCNC4, PTPRK, IQSEC1, PAXIP1, GOLGA1
Column: 41421_2018_19_MOESM7_ESM.xlsx-VIRMA_RIP_enrich-test_id; 41421_2018_19_MOESM7_ESM.xlsx-VIRMA_RIP_enrich-gene_id; 41421_2018_19_MOESM7_ESM.xlsx-VIRMA_RIP_enrich-gene
Caption: greater than twofolds, 1233 of which overlap with m6A-seq targets (Fig. 4e and Table **S7**)  Table S7

Genes (1211): CHAMP1, ARFGEF1, RSBN1, MYLK, CLIP1, TIAM1, SSH2, KMT2A, GIGYF2, CDC73, SIK2, ARHGAP21, BRD4, SLC26A1, H4C5, KANK4, CHD3, IRS2, MN1, VANGL1, ANKRD18B, SAP130, SPTLC2, RICTOR, STON2, AP5B1, ANKLE2, ZNF148, JAG1, MAP3K1, PALB2, ZNF319, MICALL1, KLHL18, ZNF623, DOCK5, KBTBD7, CYTH3, HEG1, URB1, ZFYVE9, POU2F1, ZNF629, CCNT1, IGF1R, CCDC134, ARHGEF40, AHRR, PGBD5, KDM4B, ZHX3, MMS22L, KMT2E, SNX33, CHST3, MTCL1, NCOR1, HS6ST1, RABGAP1, ERBB2, TBC1D1, ZBTB41, MEGF8, CHD6, INVS, SOBP, NR4A3, MIEF1, CNST, PTPRG, CASZ1, TRIM56, CELSR3, TTC3, ITPRID2, MCPH1, MCM3AP, SPART, KLHL36, KLF13, MARVELD2, BICC1, SRGAP2, CREBRF, DENND4C, DAB2IP, ARHGAP39, SGMS2, PPP6R3, TMTC2, GALNT10, SIPA1L2, RIOX1, CFAP97, CASKIN2, ZNF451, SNPH, ICE1, RANBP2, PPM1H, TNFAIP3, CACHD1, ANKRD33B, CHSY1, RBM15B, LUZP1, RAI1, PHACTR2, PDE3B, ZNF808, ZNF697, ZNF436, ABHD2, ILF3, DOT1L, ATP8B2, N4BP2, BAHCC1, RERE, ZC3H6, BEND3, PRR12, SEPTIN11, TLN2, PHF14, SVEP1, RAD54L2, SIN3A, HIP1, PSME4, ARHGAP35, C19orf44, TBC1D9, SYNJ2, PTK2B, BCOR, SLC7A1, ERC1, BCORL1, KIF14, IFIT5, DAGLA, ZNF609, HIVEP3, LIFR, MACF1, COL12A1, MFHAS1, ROCK2, TNS3, PLK2, SPATA13, FAM110B, KIF13B, PIK3CA, UBE2O, HUWE1, STOX2, EPPK1, ABHD15, DNMBP, DISP2, CNNM2, HELZ, DSP, KCNK5, USP24, LARS2, ZNFX1, CIC, SH3RF1, TNKS, ANKRD11, ZBTB40, WWC2, NR3C2, ZFAT, TRAK2, MBD5, GARRE1, NEMP2, ZCCHC2, ZNF678, ZFX, PDGFRB, KMT2C, ETV3, LDLRAD4, TNS1, PLCB1, USP6NL, ARRB1, SETBP1, TULP4, TGS1, TBC1D30, ZNF264, ZNF200, TATDN2, CLIP2, BIRC6, KIF26A, TAF3, ST3GAL1, CELSR2, BPTF, ABTB2, ZNF324B, CDH2, LATS2, NUP214, TMF1, MYORG, PER2, REV3L, OPA1, TIGD5, CEMIP2, UBN2, ZW10, FOXO1, OLFML2A, FAM13A, RSF1, KDM4A, CHST11, ZNF800, ZC3H4, PHLPP1, LRP6, MAN1A2, ZZEF1, FAM169A, NOTCH2, DHX32, OAS3, KIF5B, PRR14L, ZDBF2, CDK13, USP47, THBS1, ANKRD36C, SLX4, COG1, UBXN7, TRAF3, RPRD2, ATP2B1, PPARGC1B, FHIP1A, KIAA0319L, LNPEP, CORO2A, ZNRF3, DENND1B, NHSL1, KAT7, ELOA, BOD1L1, MAP3K21, MAP3K9, SKI, NFIL3, KNL1, SH3D19, ZNF275, SEC24A, CCDC6, MON2, ADGRL1, CENPI, BRD1, HERC2, RRP12, SECISBP2L, JAKMIP3, HIVEP2, BTN2A1, KIAA0232, AXL, PHC3, ZNF831, SYNE1, PLD1, TVP23C-CDRT4, SHISAL1, DIXDC1, ZFHX3, ZRANB1, NSD2, ASXL2, NFXL1, TRERF1, LRBA, PDE3A, WDR47, ARHGAP23, SMG1, PCNX2, ALPK2, SPTBN1, MICAL3, NCBP1, FRMD6, ZBTB38, AAK1, TRIM2, MAGI1, ZFYVE26, ARHGAP31, FAM171A1, EXPH5, CCDC85C, MAML2, FBXL14, LRP12, WNK2, TANGO6, SLC23A2, FOXN3, NDE1, ZNF28, SPECC1, SASH1, FAM78A, PPARA, TRMT44, CEP152, ADAMTS15, DNAJC30, GPR135, ACVR1, ATP7B, ZNF70, ANK1, RALGAPA2, ESPL1, NSD1, ARHGEF17, CEP170, SYDE2, TRAPPC10, ZNF79, NCKAP5, SRGAP1, ALG11, NCKAP5L, CAMSAP2, ZNF714, HIPK1, MAML3, JUN, NEO1, ARHGEF18, ZNF460, EGFR, NTSR1, PODXL, RIN2, KIF26B, ERCC6, IL17RD, EFL1, ARID2, ZBTB42, FAM53B, SHPRH, FBXW7, MTF1, NDST1, TRIM4, SNRK, CHD7, SPEN, OLFML2B, SP4, LRIG3, LRP4, DENND4A, ZNF35, ACVR2B, TBC1D16, ZNF675, LSG1, KLHL15, ATXN1, DHTKD1, C2CD3, LRRC8E, CTDP1, QSER1, ZNF638, OTUD7A, USP4, GTF3C4, ARID1A, DUSP16, H6PD, MAML1, HELB, SNX29, RAB11FIP5, PHACTR4, MRTFA, EXT2, CGNL1, DMXL2, ZSWIM5, ARHGEF10, ANOS1, TBC1D4, KIF20B, CCDC57, ZNF532, FEM1B, ZNF687, SZT2, BDP1, ZNF862, MYO9B, ZNF17, KIF13A, UTP14C, CRACD, NXPE3, ORAI2, SETD1B, SPRY1, ATG2A, SETX, NRDE2, CDC42BPB, TACC1, ZSCAN25, CEP162, HPS6, ROCK1, ATRN, PLEKHA7, CEP85L, ROBO1, DDI2, SYNE2, NUDCD3, GAPVD1, ZC3H13, SPTB, LIG3, SPON2, NHLRC2, IFFO2, NLRC5, TXLNG, STON1, NRIP1, STARD9, BMF, CACNA1D, BHLHE40, MORC2, ZNF292, BCL2, CPEB4, HECTD4, BRD10, AHCTF1, ANKRD50, TTLL4, VCPIP1, EVC, PBRM1, BACH1, FEM1A, GPAM, KDM2A, CPLANE1, BMS1, DCAF1, MOCOS, ANKHD1, DIDO1, JHY, TICRR, KIRREL1, GOLGB1, STARD8, TNRC6C, JADE1, RBM15, COG8, TACC2, ZEB2, SLC5A3, KDM6B, THADA, PLEKHG3, CDCA2, PPP1R9A, TLE1, EXTL3, METTL16, STARD13, KDM5A, ZBTB21, GFOD1, ABL1, ZNF318, PAPPA, TET3, DST, ARID1B, UPF1, ATAD2B, CEP192, CHERP, TMCC1, ABR, HERC1, SACK1G, ZNF891, RBBP5, MED13L, SUGP2, CASP8AP2, MRTFB, LATS1, TADA2B, ZNF507, JMY, PKN2, EP300, TENT4B, ZC3H12C, MKI67, ZNF445, ABLIM1, CLTCL1, ZFP41, PRMT2IP, HELZ2, ZGRF1, OTUD7B, CEP128, DZIP1L, SV2B, ADAMTS1, ACACB, PCSK6, ZBTB37, ADCY9, ELAPOR2, SFMBT2, URB2, TCF20, ZNF777, ZNF516, TMTC3, VCL, FAM193A, HECW1, KDM3A, TSC22D2, HIC2, CHD1, FZD5, SH3PXD2A, NIPBL, ZNF398, CREBZF, KDM3B, CEP295, LRRC37B, SUZ12, MCM2, UBE3A, UBN1, PPL, DMWD, TLE3, AMIGO1, AGO2, ZMYND8, ZNF646, MAGI3, ACO2, RSBN1L, KAT6A, USP9X, TGFBRAP1, MIDEAS, PARP14, KIF3B, DDX10, POFUT3, SHROOM2, ONECUT2, CCDC80, BRWD3, DSEL, RAPGEF2, CEP68, ANKHD1-EIF4EBP3, FBXO31, CSNK1G1, TENM3, SLK, SRFBP1, KANTR, C1orf226, BCL9L, OPHN1, EML4, AMOTL1, TGFBR1, KIAA1671, ZNF304, CREBBP, MYO18A, RHOBTB2, RBBP6, PRICKLE1, USP37, MAST2, F2RL3, JADE2, NAV2, MGA, MECOM, GLG1, ADAT1, ZNF704, ZNF786, HIVEP1, BCR, GPRIN1, RNF111, CLCN5, HDAC4, NUP153, CDK5R1, IGF2R, SMC1A, TRRAP, ZNF827, MYPN, ZNF721, PLXNB2, ADAMTS5, HK2, UBE4B, AMER1, TECPR2, CDC50A, CCSER2, SH3PXD2B, SIK3, TTC28, SOX9, MKLN1, SPG11, SIPA1L3, BMPR2, CYLD, BICD2, FOXK1, VPS39, ZNF416, TRAPPC9, DHX38, CCDC88C, PTGER4, KATNIP, TMED7-TICAM2, TAOK1, ITGB8, PPP1R13B, GOLGA3, CDKL5, TEX2, ARID5B, ZNF592, AR, RAPGEF1, KDM2B, BMP2K, GNAZ, BBS9, RIPK4, TBC1D14, PPP1R10, ADAMTS3, ST3GAL2, MAMLD1, FANCM, FAT1, ZNF865, NRP1, NTN3, PREX1, TBL1X, GLI2, NECTIN3, USP54, GTF2I, TRAK1, ZBTB46, LMBRD2, DOP1B, MGAT5, SYNM, CEP350, MIER3, ABL2, FOXK2, WDR44, AKAP13, KLF12, ZC3HAV1, PIK3R4, RASAL2, BLTP2, ITGA6, UFSP1, ENAH, IRS1, ZBTB10, TEF, TLE4, AKNA, KLHL21, APC, ASXL1, VPS8, TRIM33, BICD1, PRDM11, ADNP2, SEC14L1, ZNF669, UPF2, LONP2, ZNF615, ZNF574, SPATA2, TTI1, AHNAK2, ZCCHC14, E2F7, GNAO1, WASHC4, FGD4, CNNM4, SEMA3C, STK10, PDK3, NTN1, SEL1L, SHROOM3, NPC1, ATP9A, KIDINS220, SPECC1L, ZNF142, PCDH7, ZNF526, INSR, CDC42EP2, CEP97, SNTB1, ARID4B, RIMS4, MCF2L, ELF1, PIK3C2A, FBXO21, RUNX1, EPHB2, IQSEC1, RNF216, VPS13D, CDK12, SETD1A, EIF4G3, KMT2D, PLEKHM3, CHD8, NAV1, PTPN14, AKAP11, USP42, ZNF12, GON4L, PCDHB14, KANK1, OSBP, UGGT1, GAN, ZNF324, CHPF2, LETM1, BRD3, KCNC4, NOTCH1, KIF16B, WBP1L, USP38, RAB11FIP1, NUAK1, WDR88, ZNF417, KIAA0513, PEAK1, DENND5B, BBX, VASN, MCC, TANC2, TTBK2, XYLT1, NCOA2, CDK5RAP2, TMEM102, SLFN12, TP53BP1, BRPF3, KMT2B, TRIP11, IRF2BPL, PALM2AKAP2, IGSF3, ZNF618, AARS2, CUL1, PPRC1, VPS18, PTPN13, ARHGEF12, RNF150, SRCAP, KDM6A, WDR81, INPP4A, ZMIZ1, PKP4, CCDC15, MID1, AGAP1, PCYT1A, CPEB2, HECTD1, HOMER1, TRIP12, SPTAN1, PAWR, LRRC8B, BLTP1, ASH1L, NIN, DIP2B, SRRM1, CUX1, CPD, KANSL1, TANC1, SLC24A1, NEDD9, ICOSLG, ZNF57, SACK1H, TASOR2, BAHD1, MYO9A, ZNF543, DMXL1, PTGFRN, PLCE1, ATP10D, LRFN3, ZKSCAN2, PHF2, LMLN, MFSD6, GREB1, AFG2A, KLHL28, ERN1, TOR1AIP1, GPR157, PRKCE, MYH10, DSE, ATRX, TPPP, ELFN2, MYCBP2, PTCH1, ZKSCAN1, AFAP1, POMK, REST, MTR, RNF213, EPB41L1, SYNPO, MYO1E, SACS, MTCL2, PHF3, TNRC18, CBL, TUT7, BAZ1B, TJP1, KIAA1958, USF3, KIF3C, ZXDA, MORC3, PLXND1, ZHX2, SUSD1, ADARB2, PHLPP2, LMTK2, CTCF, ZNF184, HCFC1, MET, ZSCAN20, GALNT2, SATB2, ERCC4, CSF1, CAMSAP1, MAP3K4, HIPK3, CSPG4, CLPB, SH2D4A, OBSCN, AHDC1, LCOR, MITF, HIPK2, MAP1B, DICER1, ZNF81, BNC2, MAP1A, USP31, MED13, GLI3, GPR37, GCC1, FOXO3B, HLCS, PUM1, ANKIB1, CTTNBP2NL, KAT6B, MAP3K3, EMSY, ZNF521, ZNF106, FHDC1, TNRC6B, FZD7, POLR1A, BRPF1, BTBD7, UNC13B, SEC24B, ATF7IP, ERCC6L2, SLC45A4, DIS3L2, CCDC142, TCAF1, NR3C1, WWC3, WFS1, SDC2, FNBP1, ACACA, NUAK2, ZNF805, ARHGAP20, DTX4, PPP2R2C, PLEKHG2, VPS41, PRDM1, ZNF329, ARFGEF3, SLC60A2, NF1, MTMR3, CHST15, PCNX4, NSD3, NR1D2, NEU3, ZMYM2, STRIP1, SNX19, DOP1A, ZNF14, FNIP2, PDZD8, HRH1, TET2, GAB1, RAPGEF6, NBPF8, MCM10, NFAT5, ITPRIP, AFF1, USP36, TRAM2, SSH1, ZXDC, JARID2, MLLT3, ORC1, NUMA1, POP1, DYRK1A, PIKFYVE, MKX, TMEM245, WWP2, JPH1, RAPH1, CLEC16A, ITPR2, SIMC1, FAM117B, SPTBN2, ITGA5, CCDC93, PLCL2, ZNF217, AMBRA1, MTMR12, KLHL13, YEATS2, COPA, LEMD3, DHX8, DOCK4, BAZ2A, RPTOR, PTPN3, SCFD2, NIBAN1, FYCO1, ITPR1, OGDH, RGL1, ADCY3, TPST1, SMARCA5, CAMK1D, FBXL18, USP32, ZNF792, EPS15L1, MTMR4, BLTP3A, MINAR1, PKD1, UBR2, ZNF407, ITPKB, PCNT, ZBTB7B, H3C4, CCDC88A, ZNF778, GABRQ, TSHZ1, GPR158, TRIB1, EIF2AK3, NUP160, LRRC8A, MBP, FRYL, TNC, CPAP, ARHGAP29, RIF1, ZFC3H1, RAB43, NHS, ZNF555, SH3BP4, TRPS1, ZBED4, KIF1B, TP53BP2, PCNX3, ZNF469, TTPAL, PLXNA1, BCL9, ATP2B4, PDPK1, PDE4D, TTLL5, ANKS1A, BCAR3, TOGARAM1, RMND5A, NCOA1, STXBP5, NBEAL1, INO80D, PIK3C2B, RNASEL, ZCCHC24, FIGN, MEX3B, PRRC2B, MTHFR, ANAPC1, EHMT1, RBM26, NFATC2, KIF24, FAM135A, RIC1, DDHD1, ATP7A, CLCN4, RFX7, ARHGAP32, PHLDB2, TLR3, B3GALT6, USP34, INO80, FICD, RGS12, ATP11A, LRP1, ANKRD17, CSMD1, GOLIM4, VPS53, BTBD9, PLXNA2, KIF20A, PHIP, RASSF2, ZNF484, PHF20, CDC42BPA, HTT, SYNRG, RASGEF1B, SHANK3, PANX1, ALMS1, TUG1, PCNX1, ERCC6L, SIPA1L1, ARHGEF7, NFATC3, PDCD11, GOLGA4, TRIO, PCLO, YTHDF3, EP400, DSTYK, WASHC2A, ZNF628, AMOTL2, FAM168A, ASCC3, TSHZ2, RLF, CELSR1, YLPM1, PLEKHM1, PPARGC1A, PRAG1, CSNK2A2, LIMA1, KIAA1549, WDFY3, FAM53A, RREB1, NAT10, ARHGAP26, EPG5, FOSL2, PRLR, ABCC1, EMC1, SMCR8, ZNF8, DISP1, CHD9, FKBP15, AFDN, SETD2
Column: 41421_2018_19_MOESM7_ESM.xlsx-VIRMA-RIP_and_m6A-seq_overlap-RIP_and_m6A-seq_overlap_genes
Caption: greater than twofolds, 1233 of which overlap with m6A-seq targets (Fig. 4e and Table **S7**)  Table S7

Paper: PMC5826926 (part 2 of 2)
